Paper: PMC12602434
Gene lists read by software from the paper's tables and supplementary files (Rummagene). Names were converted to human gene symbols, whatever the organism studied; row order is not kept.

Column: fmolb-12-1680908.nxml-TABLE_1-Target_genes_or_pathways
Genes (10): PEBP1, EGFR, PIK3CG, TWIST1, CASP9, SATB2, ZEB2, SNAI2, NR4A3, TRAF3
